Paper: PMC9066007
Gene lists read by software from the paper's tables and supplementary files (Rummagene). Names were converted to human gene symbols, whatever the organism studied; row order is not kept.

Column: in-22-e14-s001.xls-in-22-e14-s001-Supplementary_Table_1_List_of_primers_for_real-time_PCR_in_this_study
Caption: instructions. Expression values were normalized to that of β-actin. Primer sequences are listed in **Supplementary Table 1**  Supplementary Table 1List of primers for real-time PCR in this study
Genes (7): ATP5PO, UQCRB, COL2A1, MMP13, COX5B, NDUFB5, MMP3
